Paper: PMC12035522
Gene lists read by software from the paper's tables and supplementary files (Rummagene). Names were converted to human gene symbols, whatever the organism studied; row order is not kept.

Column: FEB2-599-1094.nxml-Table_1-Uniprot_code
Genes (11): KLHDC7B KLHDC4 KLHDC2 RABEPK KLHDC3 KLHDC9 KLHDC8B KLHDC7A KLHDC8A MKLN1 KLHDC10

Column: FEB2-599-1094.nxml-Table_2-Gene_name
Genes (9): KLHDC8A KLHDC8B KLHDC4 KLHDC10 KLHDC2 KLHDC7B KLHDC1 KLHDC3 KLHDC7A
